Gene lists read by software from the paper's tables and supplementary files (Rummagene). Names were converted to human gene symbols, whatever the organism studied; row order is not kept.

Genes (10): USP1, USP11, USP2, USP3, USP4, USP5, USP6, USP7, USP8, USP9X
Column: main.nxml--DUBs
Caption: et al., 2015, Pfoh et al., 2015, Sacco et al., 2010 and shown in **Table 1**  Deubiquitinases and their mechanism of actionUSP20USP21USP39, USP44OTUB1A20CezanneTRABIDPOH1UCHLUCHL5

Genes (7): OTUB1, PSMD14, TNFAIP3, UCHL5, USP20, USP21, ZRANB1
Column: main.nxml--DUBs_1
Caption: et al., 2015, Pfoh et al., 2015, Sacco et al., 2010 and shown in **Table 1**  Deubiquitinases and their mechanism of actionUSP20USP21USP39, USP44OTUB1A20CezanneTRABIDPOH1UCHLUCHL5

Paper: PMC7128910
